Paper: PMC8978040
Source: Rummagene, which extracts columns of genes from supplementary tables. Genes are given as human symbols even where the study used another organism, and not in the table's order.

Column: Tanaffos-20-197.nxml--Unnamed_0
Caption: targets, and the function of miRNAs are summarized in table 1, table 2, and **table 3**  The target genes of microRNAs in TB and NSCLCmiRNA-155SOCS6PTENmiRNA-146aJNK2miRNA-125bKLC2MMP-13miRNA-30aBCL11ASNAI1AEG-1SnailVimentinmiRNA-29aCDC42MTSS1miRNA-Let-7LIN28ALIN28B
Genes (12): BCL11A, CDC42, KLC2, LIN28A, LIN28B, MAPK9, MMP13, MTDH, MTSS1, PTEN, SNAI1, SOCS6

Column: Tanaffos-20-197.nxml--Unnamed_1
Genes (6): IGF1R, IRS2, LASP1, MYBL2, PDCD4, SOCS1

Column: Tanaffos-20-197.nxml--Unnamed_2
Genes (6): ATG3, BECN1, INPP5D, PTGS2, TNF, TNFAIP3
